Paper: PMC10492030
Gene lists read by software from the paper's tables and supplementary files (Rummagene). Names were converted to human gene symbols, whatever the organism studied; row order is not kept.

Column: mmc1.pdf-6-Primer; mmc3.pdf-22-Primer
Genes (8): B2M CCND1 GAPDH MYH3 MYOD1 MYOG TNNC1 TRPS1
